Source: Rummagene, which extracts columns of genes from supplementary tables. Genes are given as human symbols even where the study used another organism, and not in the table's order.

Genes (7): AFM, APOD, BCHE, CNDP1, FCN3, ITIH3, SERPINF1
Column: fendo-15-1330139.nxml-Table_2-Unnamed_0

Genes (82): ACP1, ACTR2, ALB, ALDOB, ANG, APCS, APOA4, APOC3, APOC4, ARPC1B, BTD, C3, C9, CAMK2D, CD2AP, CFH, CFHR1, CFHR3, CFHR5, CFI, CFP, CNTN1, COL6A3, COLEC10, CRP, CSN1S1, CTSD, DYNC1H1, EPS15, F12, F9, FCN2, FGB, FHL1, FN1, FUBP3, GAS6, GGH, GPLD1, HABP2, ICAM1, ICAM2, IGFALS, IGFBP3, ITIH2, JCHAIN, KRT16, KRT2, LAMP2, LCP1, LGALS3BP, LGALSL, LIN7C, LPA, LRG1, MASP2, MBL2, METAP1, METTL18, MOB4, NCAN, NDUFAF3, NPM1, OAF, PLEK, PON3, PPP1R9B, PROZ, SEC23B, SERPINA1, SERPINA11, SERPINA3, SERPINC1, SERPINE1, THBS4, TLN1, TMEM256, TPM1, UQCRB, VCP, VTN, YWHAG
Column: Table_1.docx-1-DEPs

Paper: PMC10875463
